Paper: PMC11514484
Gene lists read by software from the paper's tables and supplementary files (Rummagene). Names were converted to human gene symbols, whatever the organism studied; row order is not kept.

Column: gkae816_supplemental_file.pdf-0-Gene
Genes (18): METTL13 EEF1AKMT3 EEF1AKMT4 METTL9 EEF1AKMT1 PCMT1 ETFBKMT ATPSCKMT CAMKMT DOT1L METTL18 EEF2KMT PCMTD2 PCMTD1 EEF1AKMT2 CSKMT ANTKMT METTL21A

Column: gkae816_supplemental_file.pdf-0-Unnamed_1
Genes (12): DOT1L ANTKMT ECE2 METTL9 EEF1AKMT2 EEF1AKMT1 EEF2KMT CSKMT ETFBKMT ATPSCKMT EEF1AKMT3 METTL21A

Column: gkae816_supplemental_file.pdf-1-METTL21C
Genes (18): VCPKMT METTL23 NDUFAF7 PRMT1 PRMT3 PRMT8 PRMT2 HEMK1 PRMT6 PRMT9 METTL22 LCMT1 PRMT7 NTMT1 HEMK2 CARM1 NTMT2 PRMT5

Column: gkae816_supplemental_file.pdf-1-Unnamed_0
Genes (6): HEMK1 LCMT1 VCPKMT NTMT1 PRMT9 CARM1

Column: gkae816_supplemental_file.pdf-2-Gene
Genes (28): DNMT1 NSUN3 NSUN4 NSUN2 METTL2B ZCCHC4 METTL4 METTL15 TFB2M METTL16 NSUN6 DNMT3L METTL5 METTL3 NSUN5 TRMT61B METTL2A NOP2 TFB1M DNMT3A DIMT1 METTL8 METTL6 TRMT61A PCIF1 DNMT3B METTL14 RRP8

Column: gkae816_supplemental_file.pdf-2-Unnamed_1
Genes (8): PCIF1 METTL16 NSUN5 DIMT1 NSUN2 NOP2 TRMT61A RRP8

Column: gkae816_supplemental_file.pdf-3-NSUN7
Genes (28): TRMT9B THUMPD2 TRMT13 CMTR2 LCMT2 CMTR1 THUMPD3 ALKBH8 TGS1 FTSJ3 BCDIN3D MRM2 MEPCE BUD23 METTL1 TRMT1 HENMT1 TRMT44 TRMT11 TRMT1L TRMT2A FBLL1 TRDMT1 RNMT TRMT2B FBL TRMT5 FTSJ1

Column: gkae816_supplemental_file.pdf-3-Unnamed_0
Genes (15): TRPM5 ALKBH8 TRDMT1 CMTR2 TRMT1 FTSJ1 TRMT9B THUMPD2 MRM2 TRMT5 BUD23 TRMT1L LCMT2 MEPCE TRMT44

Column: gkae816_supplemental_file.pdf-6-Gene
Genes (17): NNMT TMT1B COMT AS3MT TPMT COMTD1 PNMT INMT CARNMT1 COQ5 GAMT ASMT GNMT HNMT TMT1A COQ3 ASMTL
